Paper: PMC5951959
Gene lists read by software from the paper's tables and supplementary files (Rummagene). Names were converted to human gene symbols, whatever the organism studied; row order is not kept.

Column: Table_1.XLSX-Sheet1-Supplementary_Table_1_Genes_invovled_in_human_GPI_biosynthesis
Caption: The GPI biosynthetic pathway of mammals includes **1**  Click here for additional data file
Genes (23): PGAP1, PGAP2, PGAP3, PIGA, PIGB, PIGC, PIGF, PIGG, PIGH, PIGK, PIGL, PIGM, PIGN, PIGO, PIGP, PIGQ, PIGS, PIGT, PIGU, PIGV, PIGW, PIGX, PIGY
